Source: Rummagene, which extracts columns of genes from supplementary tables. Genes are given as human symbols even where the study used another organism, and not in the table's order.

Genes (9): AJUBA CDKN2A FAT1 HRAS KMT2D NOTCH1 NSD1 PIK3CA TP53
Column: 41588_2025_2134_MOESM1_ESM.pdf-11-Unnamed_1

Genes (8): AJUBA CASP8 HRAS KMT2D NOTCH1 NSD1 PIK3CA TP53
Column: 41588_2025_2134_MOESM1_ESM.pdf-11-TP53

Genes (6): CDKN2A FAT1 NOTCH1 NSD1 PIK3CA TP53
Column: 41588_2025_2134_MOESM1_ESM.pdf-12-Unnamed_1

Genes (8): CASP8 CDKN2A FBXW7 KMT2D NFE2L2 NOTCH1 NSD1 PIK3CA
Column: 41588_2025_2134_MOESM1_ESM.pdf-12-TP53

Genes (9): CASP8 CDKN2A FAT1 FBXW7 KMT2D NOTCH1 NSD1 PIK3CA TP53
Column: 41588_2025_2134_MOESM1_ESM.pdf-12-Unnamed_2

Genes (96): ACVR2A AJUBA AMER1 ARID1A ARID1B ARID2 ASXL1 ATM AXIN1 B2M BAP1 BRCA1 CASP8 CDC27 CDH1 CDH10 CDK12 CDK4 CDKN2A CHD8 CIC CREBBP CSDE1 CTCF CTNNA1 CUL3 CUX1 CYLD DDX3X EGFR ELF3 EP300 EPHA2 ERBB3 ERCC2 FAT1 FBXW7 FGFR3 FOXL2 FUBP1 GATA3 HLA-A HLA-B HRAS ING1 KANSL1 KDM6A KEAP1 KMT2A KMT2B KMT2C KMT2D KRAS MAX MED12 MGA MLH1 NCOR1 NF1 NF2 NFE2L2 NOTCH1 NOTCH2 NSD1 PBRM1 PHF6 PIK3CA PIK3R1 PTCH1 PTEN PTPRB RAC1 RASA1 RB1 RHOA RPL22 RUNX1 SETD2 SF3B1 SH2B3 SMAD4 SMARCA4 SPEN SPTAN1 STAG2 STK11 SUFU TET2 TGFBR2 TP53 TRAF7 TSC1 ZFHX3 ZFP36L2 ZNF750 ZNRF3
Column: 41588_2025_2134_MOESM4_ESM.xlsx-Supplementary_Table_15-Supplementary_Table_15_Likely_driver_mutations_identified_in_HNC

Genes (6): ADH1B ADH7 ALDH2 ATM BRCA2 FANCL
Column: 41588_2025_2134_MOESM4_ESM.xlsx-Supplementary_Table_29-Unnamed_2

Paper: PMC11985354
